Source: Rummagene, which extracts columns of genes from supplementary tables. Genes are given as human symbols even where the study used another organism, and not in the table's order.

Genes (174): AASS, ACO1, ACOT4, ACSL4, ACSS1, ADGRG1, ADSL, AGPAT5, ANXA9, ARHGEF16, ARRDC1, ATG4C, ATP6AP1, B3GALT4, BAG2, BICDL2, BLMH, BSPRY, CAMSAP3, CASP8AP2, CCDC88A, CDCA7, CDH1, CDS1, CEP170, CEP85L, CGN, CLDN3, CLDN4, CMTM3, CNKSR1, CRACDL, CRB3, CSNK1E, DAAM1, DDR1, DENND2D, DPY19L1, DSE, DYNC1LI1, ECHDC1, ELF3, ELMO3, EMP3, EPCAM, EPN3, EPPK1, EPS8L1, ESRP1, ESRP2, EXTL3, F11R, GADD45G, GALNT3, GID8, GJC1, GOPC, GRB7, GRHL2, GSTO1, H2AC8, H2BC21, H2BC5, H4C8, HSF2, HYCC1, IKBIP, ILDR1, ITPKC, JUP, KCNK5, KDF1, KRTCAP3, LFNG, LLGL2, LNX2, LOXL2, LRRC40, LRRC8C, MAL2, MANEA, MAP3K15, MAP4K4, MAPK13, MAPK3, MARVELD2, MB, MIB1, MOB1B, MSRB3, MTHFD1L, MTMR9, MUC20, NAP1L1, NEIL2, NEK1, NPM3, NUS1, OSBPL2, OSTM1, OVOL1, OVOL2, P3H1, PAICS, PCDH1, PGBD1, PIP4K2C, PLA2G10, PLEKHF2, PLEKHG6, PMS1, POGLUT2, POLR3G, PPDPF, PPP1R3D, PRR15, PRR15L, PRR3, PRRG2, PRSS8, PSD4, QKI, RAB17, RAB23, RAB25, RAB8B, RBFOX2, RFLNB, RNF183, RNGTT, S100A14, SAAL1, SACK1H, SACS, SCNN1A, SELENBP1, SERINC2, SGCB, SGTB, SH3YL1, SHROOM3, SLC25A37, SLC37A1, SORL1, SPINT1, ST14, SUSD6, SYK, TASOR, TCTA, TJP3, TLN1, TMC4, TMEM125, TMEM41A, TMEM45B, TMPRSS4, TMX3, TNFRSF10B, TNFRSF10D, TPRN, TRAFD1, TRAPPC6A, TSPAN1, TSPAN15, TTC39A, TTC7B, TTL, TUFT1, VDR, VIM, WASF1, ZEB1, ZNF552
Column: supplementary_table1_gdsc_comodule_members_bbaf195.xlsx-Comodule1-Gene

Genes (186): ACO1, ACSS1, ADAT2, ADSL, AGPAT5, ANXA11, ANXA9, AOPEP, ARID5B, ATG4C, BAG2, BCL2L1, BICDL2, BLCAP, BLMH, BMS1, BUB3, C12orf57, CAPS, CASP8AP2, CCDC88A, CDC7, CDCA7, CDH1, CDH3, CDS1, CEP57L1, CGN, CHD1L, CLDN3, CLDN4, CLIC5, CNKSR1, CRACDL, CRB3, CSNK1E, CUTC, CYB561, CYB5R4, CYP4X1, DCK, DDHD1, DDR1, DENND2D, DPH3, DYNC1LI1, ECHDC1, ECI2, EGFL6, EIF1B, EIF2S1, ELF3, ELMO3, EPB41L4A, EPN3, EPPK1, EPS8L1, ERP27, ESRP1, EXOSC9, F11R, GIPC1, GNL3, GOPC, GPX3, GSTO1, H2AC6, H2AC8, H2BC21, H2BC5, H4C8, HDAC2, HM13, HNRNPA1L2, HPF1, HSF2, HSPA4L, IRF6, JUP, KATNA1, KDF1, KDM2A, KRTCAP3, LCN2, LRRC40, MACC1, MANEA, MAP3K15, MAPK8, MARVELD2, MDN1, MINPP1, MMS22L, MOB1B, MRPL45, MTHFD1L, MTPAP, NAP1L1, NECTIN4, NEIL2, NEK1, NEK4, NGLY1, NHLRC1, NOB1, NPM3, NUS1, OAS1, OSBPL2, OVOL2, PAICS, PEA15, PGBD1, PGM3, PHB2, PIP4K2C, PLA2G10, PLEKHG6, PNISR, POLR3G, PPAT, PPL, PPP1R3D, PRDM2, PRPS1, PRR15, PRR15L, PRRG2, PRSS8, RAB17, RAB8B, RABEP1, RAI2, RFLNB, RLIG1, RMND1, RND3, RNGTT, RPAIN, RPL13, SAAL1, SACS, SDAD1, SEC22C, SELENBP1, SERINC3, SFR1, SGPP1, SHROOM3, SLC44A2, SLC48A1, SLK, SOBP, SORL1, SPINT1, ST14, SUSD2, SUSD6, SYK, TAF4, TBC1D32, TCTA, THNSL2, TMC4, TMCC1, TMEM125, TMX3, TNFRSF10D, TRAFD1, TRAPPC6A, TSPAN15, TTC7A, TTL, TUBA4A, TUFT1, UBE2G1, UBE2H, UBE3D, WASF1, WDFY2, WDHD1, WDR43, WFDC2, WTAP, ZNF552, ZUP1
Column: supplementary_table1_gdsc_comodule_members_bbaf195.xlsx-Comodule2-Gene

Genes (176): ABLIM2, ACTA2, ADA, AKAP1, AKAP12, ANTXR1, AP1G2, ARSK, ASMTL, ATCAY, ATP6AP1, AXL, BAG2, BAG5, BCAT1, BICD1, BICDL2, BSPRY, CALD1, CALU, CAV1, CAVIN1, CBFA2T2, CCN1, CDH1, CDS1, CEACAM5, CEACAM6, CERS6, CGN, CHGA, CLDN3, CLDN4, CLIC4, CMTM3, COL4A1, COL6A1, COL6A2, COLGALT1, CRACDL, CRB3, CSNK1E, CYP2J2, DAAM1, DDC, DDX50, DEGS2, DSE, EEIG1, ELF3, ELK3, EMP3, EOGT, EPCAM, ESRP1, ESRP2, EVA1B, F11R, FADS3, FHL1, FHL3, FOSL1, FOXA1, FSCN1, FSTL1, FZD2, GADD45G, GALNT3, GFPT2, GLIPR2, GPR160, GPX8, GRB7, GSE1, HERC4, HIVEP2, HOMER3, IGF2BP2, IKBIP, ITPRIP, KCNMB2, KDF1, LAMB1, LAMC1, LDHB, LFNG, LIX1L, LLGL2, LNX2, LOXL2, MACROH2A1, MAGEC1, MAP4K4, MAP7D3, MAPK13, MITD1, MRC2, MS4A8, MSN, MSRB3, MTHFD1L, MYO1D, NAP1L1, NEBL, NMT2, NOB1, NPM3, OGFRL1, OSBPL2, OSTM1, OVOL2, P3H1, PAPOLG, PARP3, PBX1, PCOLCE2, PDLIM4, PFN1, PGAP3, PIP4P1, PLA2G12A, PLEKHF2, PMP22, PMS1, POPDC3, PPFIBP2, PPP1R13B, PPP1R18, PRNP, PRR15, PRR15L, PTX3, QKI, RAB17, RAB8B, RASEF, RFLNB, RILPL2, RNF145, RNF183, RSPH1, SACS, SAPCD2, SCGN, SELENBP1, SH3BGRL2, SHROOM3, SLC25A37, SLC37A1, SLC41A1, SORL1, SPINT1, ST14, SUSD6, TC2N, TCTA, TFF3, TGFB1, TGFB1I1, TJP3, TLN1, TMEM141, TMEM43, TMEM45B, TMPRSS2, TNFRSF10B, TPRN, TSPAN1, TSPAN8, TUBB6, UBLCP1, VCL, VIM, WWTR1, YBX3, ZMYM4
Column: supplementary_table1_gdsc_comodule_members_bbaf195.xlsx-Comodule3-Gene

Genes (184): ABLIM1, ACO1, ACOT4, ACSS1, ADSL, ANXA9, ARHGEF16, ARHGEF5, B3GALT4, BICDL2, BIVM, BSPRY, BTN2A2, BUB3, C1orf198, C1orf210, CAMK1, CAMSAP3, CAPS, CBLC, CCDC6, CCDC88A, CD47, CDH1, CDH3, CDS1, CGN, CHI3L1, CLDN3, CLDN4, CLIC5, CNKSR1, CRACDL, CRB3, CUTC, CYB561, CYB5R4, CYP4X1, DAAM1, DCPH1, DDHD1, DDR1, DENND11, DENND2D, DENND5A, DOCK1, DOK5, DPY19L1, DSP, DTX4, ECHDC1, ECI2, EGFL6, ELMO3, EMP3, EMX2, EPCAM, EPPK1, EPS8L1, ERP27, ESRP1, EXOC3, FAM107A, FAM3B, GALNT3, GIPC1, GJC1, GPX3, GSTO1, H2BC21, HM13, HOOK2, IKBIP, IRF6, ITGB8, JKAMP, KATNAL1, KCNK5, KDF1, KLHL24, KLK10, KLK5, KRTCAP3, LACTB, LCN2, LHFPL2, LSR, MACC1, MARCHF6, MARVELD2, MFSD6, MICAL1, MINPP1, MRPL45, MTMR9, MYO5B, NAP1L1, NEIL2, NEK1, NHLRC1, NHSL3, NSMCE4A, NUMA1, NUS1, OSBPL2, OSTM1, OVOL2, PAK6, PARVB, PCNX4, PGBD1, PGM3, PHF23, PKP2, PLA2G10, PLEKHG6, POGLUT2, PPL, PRDM2, PRPS1, PRR15L, PRRG2, PRSS8, QKI, RAB17, RAB25, RAB8B, RABEP1, RAI2, RBM38, RFLNB, RMND1, RNGTT, RPS27L, S100A14, SAAL1, SCNN1A, SEC22C, SEC23A, SERTM1, SGCB, SGPP1, SH3YL1, SHROOM3, SLC12A7, SLC16A2, SLC44A2, SLC48A1, SLCO3A1, SLK, SLPI, SMG5, SOAT1, SORL1, SORT1, SPINT1, SS18L1, SSUH2, ST14, STXBP6, STYX, SUSD6, SYK, TAF4, TASOR, TBL1XR1, TCTA, TMC4, TMEM125, TNFRSF10D, TRAPPC6A, TRIM29, TTL, TUFT1, TXNDC15, USP47, VPS51, WDFY2, WFDC2, WNT10A, WTAP, YIPF2, ZEB1, ZNF512B
Column: supplementary_table1_gdsc_comodule_members_bbaf195.xlsx-Comodule4-Gene

Genes (179): AAMDC, ABHD12, ACSS1, ADAT2, AGPAT5, AK2, ALKBH2, ANAPC7, ANP32A, ARID3B, ATAD5, ATIC, ATP5MJ, ATP6AP2, BAZ1A, BLMH, CACYBP, CAPN15, CCDC138, CCDC66, CCNJ, CD82, CDC40, CDT1, CHAC2, CHPF2, CNOT10, CNPY4, COPZ2, CTSA, CYB5R3, DLGAP4, DNAAF2, DYNC2I1, E2F5, ECHDC1, ESYT2, FAM114A1, FAM177A1, FBL, FUBP1, GAD1, GCFC2, GMEB1, GNL3, GOLGA2, GOT2, HDAC2, HNRNPC, HSF2, IGFBP5, ILF3, KHDRBS1, KLHDC4, KRI1, LAMP1, LAPTM4A, LARS1, LBR, LDHB, LHFPL6, LRPPRC, MAGED1, MAGED2, MAGEH1, MAK16, MAP1LC3A, MATR3, MDN1, METAP1, MRPL35, MRPL45, MRPL47, MRPS2, MRPS31, MRPS9, MTHFD1L, NARS1, NAT10, NDRG1, NDUFAF4, NEURL1B, NIP7, NKRF, NOA1, NOLC1, NOP14, NOP2, NOPCHAP1, NPM1, NPM3, NUDCD2, OSBPL2, P4HA2, PA2G4, PAICS, PAPOLG, PARP1, PCCB, PCYOX1, PDCD2L, PDE12, PDSS1, PHB1, PHB2, PHIP, PIGT, PM20D2, PNP, PNPT1, POLG2, PPA1, PPAT, PPDPF, PPP1R3D, PRIM1, PUS1, PXMP4, RAB22A, RABAC1, RCL1, RNF138, RNGTT, RORA, RPAIN, RPF1, RPP25L, RPRD1A, RRAS, RRP9, RRS1, RUVBL1, SAFB, SERBP1, SERINC3, SERPINH1, SFT2D1, SFXN4, SHISA4, SLC18B1, SLC25A19, SLC35F2, SLC5A6, SLIRP, SMARCC1, SMPD1, SNRNP40, SNRPD1, SNRPF, SRPK1, SRSF7, SURF2, SYTL2, SYVN1, TATDN1, TCP1, TCTA, TFAM, THAP8, THOC1, THOP1, TIMCC, TMEM177, TPR, TRAP1, TRMT10C, TTI2, TXLNG, UBXN8, URB2, VAMP3, WASF1, WDCP, WDR12, WDR3, WDR43, XPO5, ZNF232, ZUP1
Column: supplementary_table1_gdsc_comodule_members_bbaf195.xlsx-Comodule5-Gene

Genes (184): AAMDC, ABCF2, ABHD12, ABLIM2, ADAT2, ADSL, AEN, ALDH1B1, ALKBH2, ANP32A, ASCL1, ASF1B, ASMTL, ATIC, ATP1B1, BAD, BID, BMS1, CBFA2T2, CBS, CCDC138, CCNE2, CDKN2C, CDKN2D, CELF4, CHD6, CHST10, CPOX, CRYBG2, CSRP1, CUL2, CYFIP1, DNAJC4, DORIP1, DUSP11, DYNC2I2, EBPL, ECD, EIF3I, EIF4B, ELOVL6, ELOVL7, EMC10, EPOP, ETS2, FAM111A, FAM111B, FBXO32, FGF14, FKBP14, GAS2L3, GCAT, GEMIN6, GHITM, GLUD1, GNL3, GNPDA1, GRP, HBQ1, HDLBP, HIF1AN, HMGA1, HSPA12A, ID1, IGFBP5, INPPL1, IRF7, KRT8, LAMP1, LARS1, LDHB, LFNG, LTA4H, MADD, MAK16, MAT2A, MBIP, MDN1, MFSD6, MIEF1, MPST, MRPL44, MRPL45, MRPS16, MRPS9, MTIF2, MTPAP, MYC, MYO1D, NDUFAF2, NEURL1B, NIP7, NIPAL3, NME4, NOA1, NOB1, NOLC1, NOP2, NOPCHAP1, NPM1, NPM3, NT5C3B, NUDT5, NUMA1, OTULINL, PALD1, PAPOLG, PCCB, PCOLCE2, PCSK1N, PCSK2, PDE12, PIP4P1, PLXNA2, PNPT1, POLG2, POLR1B, POPDC3, PRADC1, PRUNE2, PSMD6, RABEP1, RCAN1, RCL1, RGS10, RILPL2, RIOX2, RIPPLY3, RNF149, RPAP1, RPF1, RPL13, RPS27L, RRP9, RRS1, RTP4, SC5D, SCGN, SCIN, SCO1, SCO2, SFN, SFXN4, SLC16A1, SLC25A15, SLC2A12, SLC35F2, SLC35G1, SLC9A5, SOS2, SOX8, SRRD, ST18, STYK1, SUPV3L1, SYNE2, SYT17, TAPT1, TARDBP, TCF19, TCTN3, TFAM, THOC5, TIMCC, TMEM177, TOMM22, TOP1MT, TRAF3IP2, TRAP1, TSLIG3A, TUBB4B, TXNDC16, UBE2C, UBXN8, VEGFB, WDR12, WDR3, WDR41, WDR43, WFDC2, WNT11, ZC4H2, ZCCHC9, ZDHHC13
Column: supplementary_table1_gdsc_comodule_members_bbaf195.xlsx-Comodule6-Gene

Genes (191): ABCC3, ADSL, AGPAT5, AHI1, ALDH3B1, ALS2CL, ANXA9, ARFGEF2, ARRDC1, ATG4C, ATP6V1B2, ATP9A, B4GALT4, BAG2, BICDL2, BLCAP, C19orf33, CACNG4, CASP8AP2, CCDC88A, CDH1, CEP85L, CFLAR, CGN, CHMP4C, CLDN3, CLDN4, CLIC3, CLSPN, CNKSR1, COPS3, CRACDL, CSRP2, CTSH, CYP1A1, DDR1, DENND2D, EFNA1, ELF3, ELOVL6, EPS8L2, EXOSC9, EXTL2, EXTL3, F11R, FAM161A, FAM216A, FAM229B, FBXO7, FOSL2, FXYD3, GPX3, GRB7, H2AC8, HDAC2, HPF1, HSF2, ID1, INTS9, ITPKC, JUP, KRI1, LARS1, LEPROTL1, LLGL2, LNX2, LONP1, LRRC40, LSM10, MAK16, MANEA, MAP3K1, MAPK3, MDN1, ME2, METAP1, MIB1, MIEF1, MISP, MOB1B, MRPL2, MTHFD1L, MTMR9, MTPAP, MUC20, NDUFAF4, NEIL2, NEURL1B, NIP7, NOL4L, NPM3, NQO2, NUS1, OAS1, OSBPL2, OVOL1, P2RY2, P3H1, PACC1, PAICS, PAQR3, PARD6B, PBX4, PCDH1, PGM3, PLEKHF2, PLEKHG6, PLXNB1, PMS1, POLR3D, POLR3G, PPAT, PPL, PPP1R3D, PRPS1, PRPSAP2, PRR15, PRR3, PRSS23, PRSS8, PXMP4, PYCARD, R3HCC1, RAB11FIP1, RAB17, RAB22A, RAB23, RASSF7, RBFOX2, RCOR2, RIOK1, RNF13, RNGTT, RPAIN, RPF1, RTL6, RUFY3, SDAD1, SDC4, SERINC2, SERINC3, SF3A3, SH2D3A, SHROOM3, SLC18B1, SLC2A1, SLC2A8, SLC44A2, SNRNP40, SOBP, SORL1, SP6, SSH3, ST14, ST6GALNAC2, SYTL2, TBC1D32, THNSL2, THOC5, TJP2, TMC4, TMCC1, TMEM139, TMEM45B, TMPRSS4, TMX3, TNS3, TOB1, TRAF4, TRIT1, TSPAN1, TSPAN15, TTC7A, TTI2, TTL, TUBE1, TUFT1, UBE3D, UBXN8, UPK3A, UTP11, VDR, WASF1, WDCP, WDFY2, WDR3, WDR43, WWC1, XPO7, ZDHHC12, ZFP36
Column: supplementary_table1_gdsc_comodule_members_bbaf195.xlsx-Comodule7-Gene

Genes (188): ABAT, ABCC5, ACTN1, ADCY6, ADGRL2, ADGRV1, ANXA9, ARFIP2, ATOSA, BCDIN3D, BIRC3, BLNK, BMAL2, C1orf35, CALCOCO2, CAV2, CCDC125, CCDC14, CCDC50, CCDC82, CD44, CD83, CEBPD, CENPV, CEP55, CEP57, CERS4, CISH, CMTM4, COG2, COTL1, CREB3L4, CRIP2, CRYBG3, CTSC, CXCL2, DCBLD2, DCXR, DEGS2, DEPDC1, DIAPH2, DNAJC12, DONSON, DPYD, DPYSL2, DYNLRB2, EFHD1, EHBP1, EHBP1L1, EIF2B5, ELAPOR1, EPN3, EPS8L1, ERBB3, ERRFI1, EVA1A, EXOSC8, FAM76B, FBXO5, FKBP4, FMNL2, FOXN4, FRAT2, FSIP1, GADD45A, GALNT2, GALNT6, GGPS1, GNAI1, GNG12, GPR137B, GRINA, H4C8, HABP4, HDAC11, HID1, HRH1, IGF2BP3, IGFBP2, ITGB3BP, ITPKC, JMJD4, KIF14, KIF18A, LCMT2, LYN, MAP1B, MCCC2, MICAL1, MICAL2, MSN, MTARC1, MTCL1, MYLK, MYO1E, NBEAL2, NDC80, NFE2L3, NHERF1, NINJ1, NNMT, NPAT, NT5E, NUDT16L1, OSBPL3, P2RY2, PAM, PATZ1, PBX1, PDCD4, PHB1, PHLDA1, PHTF1, PIGM, PLA2G12A, PLAUR, PM20D2, PPARG, PPM1K, PREX1, PRKCA, PRKD3, PSIP1, PWWP2B, PWWP3B, PYM1, RAB26, RECQL, REEP5, RGL2, RGS2, RHOB, RHOH, S100A1, SCAMP5, SCML1, SEMA3F, SEMA4A, SERPINE2, SFXN2, SGTB, SH3KBP1, SLC16A6, SLC24A3, SLC2A10, SLC35G2, SLC4A8, SLC61A1, SLC9A2, SMARCD2, SMC2, SMC5, SMIM14, SOAT1, SPATS2L, SPDEF, SPRY2, SPTBN1, SSRP1, STAMBPL1, SYCP2, SYNE4, TFAP2C, TFF1, TFF3, TFPI, TGFBI, TLCD3A, TMBIM6, TMEM150A, TMEM79, TMEM86A, TNFAIP8, TOB1, TP53INP1, TRPS1, TSLIG3C, TSPAN13, TTC39A, TYW2, UBASH3B, UBE2E3, USP1, VPS52, XBP1, ZBTB42, ZNF296, ZNF552
Column: supplementary_table1_gdsc_comodule_members_bbaf195.xlsx-Comodule8-Gene

Genes (184): ABLIM3, AFTPH, AIFM2, AKR1C1, AKR1C3, ANK3, ANO10, ANXA5, AOX1, ARHGEF16, ARL3, ATF3, BBC3, BMERB1, BNC2, C1orf116, CAP2, CAPN5, CBLC, CCDC88A, CD9, CDH3, CELSR2, CFL2, CHMP4C, CNPY4, CNTNAP1, COL12A1, COL5A2, COMTD1, CORO2A, CRIM1, CYB5R3, DAB2IP, DCLK2, DDR1, DOCK10, DOCK11, DOCK9, DSEL, DSG3, DSP, EFHC1, EFNA1, EGR1, EIF4G3, ELOVL7, EMP3, EPB41L4B, EPCAM, ESRP1, ETS2, F11R, FAM229B, FBN1, FERMT2, FGD6, FLNA, FLNC, FRMD4B, FSTL1, FTL, FXYD3, FZD2, FZD5, G6PD, GALNT2, GBE1, GBP6, GJB3, GLT8D1, GNG11, GPR87, GSDMC, HECA, HES1, HES2, HMOX1, HOOK2, HPCAL1, IER2, IGFBP5, IGSF3, IGSF9, IKBIP, IRF6, ISG20, ITGB5, ITPKC, JUNB, JUP, KCNAB2, KDF1, KLF4, KLF5, KLK8, KRT5, LAD1, LAMC1, LAMP3, LCN2, LCOR, LGI3, LIMK2, MAL2, MAP1B, MAP7, MAPK8IP2, MAPRE2, MDFIC, MLEC, MPZL2, MYL6B, MYO1B, MYO1D, NAV3, NECTIN4, NID2, NQO1, NRARP, OAS1, ORAI2, P2RY2, P3H1, PARP9, PATJ, PDP1, PDZD2, PELI1, PEPD, PFN2, PKP3, PMP22, POLR2L, PPP1R14C, PRSS16, PTPN3, RAB23, RAPGEF5, RBM47, RBMS3, RBPJ, RHOV, RIGI, RSAD2, SCG5, SDR16C5, SERPINA1, SERPINB3, SGCB, SHISA4, SLC14A1, SLC22A4, SLPI, SOWAHC, SPAG1, SPINT1, SSR2, ST14, ST3GAL2, ST6GALNAC2, STK24, STK3, SYNC, TACSTD2, TMEM61, TMPRSS4, TNFRSF11B, TNFSF10, TNS4, TOP6BL, TRIM29, TSC22D4, TUBA1A, UBE2E3, UGDH, VAMP8, VAV3, WNT5A, ZCCHC24, ZFAND1, ZHX3, ZNF750, ZNHIT1
Column: supplementary_table1_gdsc_comodule_members_bbaf195.xlsx-Comodule9-Gene

Genes (187): ACSF2, ACTL6B, ACYP1, AMOTL1, AP3M2, ARMCX2, ASRGL1, ATCAY, ATL1, AVL9, BAG3, BAG5, BCL2L12, C9orf72, CADM1, CALM1, CAMK1D, CAMTA1, CBFA2T2, CCDC102A, CCDC34, CCDC9B, CCND1, CCNE2, CCP110, CDK5R1, CDKN2C, CELF4, CHGA, CIB1, CKB, CMTM7, CNN2, CNTN4, CRMP1, CXXC4, CYFIP1, DCTN3, DGKA, DYNLT1, E2F1, E2F2, EDEM1, EGFL7, EGR1, ELAVL3, ELAVL4, ELK3, ENO2, EPHA2, ETV4, EVA1B, EVL, FAH, FBXO5, FHL2, FOXA1, FRAS1, FXYD5, FYN, GADD45G, GDI1, GHITM, GINS2, GLB1, GPR137C, GSE1, HES6, HPS6, HRAS, HSBP1L1, HSPG2, ICAM3, IER3, IFITM2, IFITM3, IGF2BP2, IL15RA, INA, INSM1, ITGB5, JAKMIP2, KCNK12, KCNMA1, KDELR3, KIF1C, KIF5C, KMT2C, LRBA, LRFN5, LRRC8E, LUZP1, MADD, MAP2, MAP6, MCCC2, MLLT3, MTURN, NCAM1, NCAPG2, NOL4, NOTCH2, NOVA1, NQO2, NRBF2, NSMAF, NUSAP1, OAF, PACSIN3, PARP6, PAXIP1, PCDH17, PCLO, PCNA, PCSK1N, PDE12, PIEZO1, PIN4, PLIN3, PLOD3, PMP22, PNMA1, PPM1A, PRKAG1, RAB2B, RETSAT, REV3L, RHOC, RILP, RILPL2, RIPPLY3, RNF149, RPS6KA5, RTL5, RTN1, RTN3, SCG3, SCO2, SEMA6D, SESTD1, SETBP1, SEZ6L, SHC1, SHISA5, SIX5, SLC35D2, SLC4A8, SMAD9, SMAGP, SMC2, SMPD3, SNAP23, SNAP25, SP110, SPRED1, SSBP2, STMN1, STMN3, SUCLG2, SYNE2, SYT1, TAGLN3, TARDBP, TCEAL2, TMEM108, TMEM150A, TMSB15A, TMSB15B, TRAF3IP2, TRIM5, TSPO, TST, TTC38, TTLL4, TUBA1A, TXNDC16, UBR7, UHRF2, UNC79, UNG, VEZF1, ZBTB4, ZCCHC24, ZCCHC9, ZFP36L1, ZNF367, ZYX
Column: supplementary_table1_gdsc_comodule_members_bbaf195.xlsx-Comodule10-Gene

Genes (189): ABI3BP, ACTR6, ADAM23, AHNAK2, AK2, ANGPTL2, ANXA5, APLP1, ARHGAP19, ARLN, ARMCX3, ARMH4, ATAD5, ATL1, B3GNT3, BAALC, BCAT2, BCL6, BEX4, C17orf58, C6orf136, CAAP1, CACNA1A, CALU, CAMK2D, CAVIN1, CCDC107, CCDC138, CCDC74A, CCDC88C, CD59, CD63, CETN2, CNDP1, CNOT6, CNPY4, COPZ2, CREB3, CRYAB, CTH, CTSA, CYB5R3, CYRIB, DAPK3, DHRS13, DOC2A, DSEL, DYNC2I1, ECI1, ELF3, EML1, EPS8, F12, FANCL, FAP, FBN1, FNIP2, FRS3, GALE, GALNT5, GGCT, GLMN, GMFG, GNS, GPC1, GPC6, GRK6, HBB, HOMER3, HS1BP3, IGFBP3, IGSF11, IL15RA, INSM1, ITGB1, ITGB3BP, JAKMIP2, KCNS3, KHDRBS1, KLHL13, LAMP1, LAPTM4A, LARGE1, LHFPL6, LRG1, LRP8, LTB, MAT2B, MCOLN1, MED30, MFGE8, MGST3, MIMS2, MOV10, MRPL2, MTF2, MTHFD2, MTMR7, MUC15, NAGK, NBEAL2, NOLC1, NT5C, NUDC, NUDCD2, NUP160, ORC1, OSBPL9, PAIP2, PCDHB10, PDCD2L, PDIK1L, PEPD, PEX7, PGRMC2, PHB2, PLPP1, PLS1, PLXNA3, POLG2, PPDPF, PPT1, PRDX1, PRDX6, PRPF38A, PRRX1, PRSS23, PTPRF, PXDN, RAB23, RABAC1, RCC2, RHOQ, RIOK1, RNF44, RPS6KA1, RTL8C, S100A6, SCG5, SCO1, SDR16C5, SEMA5A, SERBP1, SF3A3, SGCB, SH3D19, SKP2, SLC22A17, SLC25A19, SLC35F2, SLC61A1, SLC66A3, SMPD1, SNAI2, SOX7, SRPX2, STX2, SULF1, SUMF1, SYNC, SYTL2, TBC1D19, TBC1D9, TCEAL3, TCEAL4, TCEAL7, TCEAL8, TCEAL9, TFAM, TFF2, TIMCC, TIMP1, TLCD4, TM2D2, TMEM184B, TMEM35A, TMEM47, TOM1L1, TRIM25, UAP1L1, UQCRH, VASH2, WDR3, WRAP73, WRNIP1, WT1, XPO5, ZFAND1, ZHX3
Column: supplementary_table1_gdsc_comodule_members_bbaf195.xlsx-Comodule11-Gene

Genes (177): ACKR3, ADGRE1, ADGRG6, ADORA2B, AK7, AMOT, ANKS6, APOBEC3B, AQP5, ARID1B, ARL8B, ASAP3, ATP6V0B, BIVM, BTD, BUB3, C1orf198, C5orf46, CASP7, CCDC6, CDH18, CDH6, CELF4, CELSR2, CHI3L1, CIART, CLIC5, CLIP3, COL16A1, CORO1C, CREG1, CRYAB, CXCL16, DAB2IP, DCP1B, DCPH1, DDX49, DEAF1, DENND4B, DHX32, DIPK1A, DLL1, DOK5, EDEM1, EGFL6, EIF1AX, ELOVL5, EML6, ENO2, ERCC5, ERLIN1, ERP44, EXOC5, FAM107A, FAT2, FBLN7, FBXO2, FBXO43, FBXO45, FRY, FYCO1, GAPDHS, GATAD2B, GFOD1, GOLPH3L, GPHN, H3C4, HDAC7, HM13, HOXD1, IFI44L, IFIT5, IL1RAP, ITGB8, JKAMP, KLC3, KLHL24, KLK11, KLK5, KLK6, KLK8, LHFPL2, LRRFIP1, LTBP3, MAF, MAP2, MAP3K4, MAP4K5, MAPKAPK3, MFGE8, MINPP1, MOB3A, MOK, MUC16, MYCN, MYO1E, NALF1, NEDD4, NEMF, NMU, NPTX1, NR0B2, NR2F6, NRG4, NT5DC1, OCEL1, PAK6, PALMD, PAWR, PCDHB2, PDCD6IP, PDZD8, PEA15, PLEKHM2, PLXDC1, PPP2R5E, PTGS1, RAI2, RAP2C, RAPGEF4, RBM38, RBM5, RETSAT, RGS17, RLIG1, RMND1, RPP25, SCAMP3, SCARA3, SEL1L3, SEMA3C, SETD5, SGK3, SLC15A4, SLC35E2B, SLC38A6, SLCO3A1, SLK, SPOCK2, STK10, STRN3, STYX, SUCLG2, SUSD3, TBC1D12, TBC1D19, TBL1XR1, TCFL5, TCTN3, TEAD3, TERF1, TEX30, TFAP2A, TIGD7, TIMP3, TMCO4, TMEM216, TMEM38A, TMTC1, TNFRSF25, TRMT5, TSPYL5, UEVLD, UNC13B, USP47, VASN, WDR44, WFS1, WNT10A, YIPF2, ZBTB25, ZNF181, ZNF311, ZNF419, ZNF789, ZNF853, ZNF862
Column: supplementary_table1_gdsc_comodule_members_bbaf195.xlsx-Comodule12-Gene

Genes (174): ABCC3, ADCY6, ADD3, AKAP1, ALDH1A1, ANKS4B, ANXA4, APOBEC1, ARFGAP3, ARL14, ATP6V1B2, ATP8B1, BCL2L14, BCL2L15, C1orf216, CAPN5, CDH17, CDX1, CEACAM1, CEP85L, CHSY1, CISD3, CLRN3, CNPPD1, COL17A1, COQ10A, CORO2A, CPT1C, CSGALNACT2, CSRP2, CYP3A5, CYP4F12, DBN1, DDC, DIP2C, ENTPD4, EPB41L4B, EPS8L3, EPSTI1, EXOSC9, EXTL3, FABP1, FAM229B, FAXC, FBP1, FCGRT, GLYCTK, GNPDA2, GPA33, GPR15LG, GPR35, GRTP1, GSTK1, GUCY2C, H2AJ, HACE1, HEPH, HNMT, HOMER3, HOXD8, HSF2, HSPA5, IFI27, IL20RA, IRF8, ISX, KCNK5, KCNQ1, KIFBP, KRT20, LAD1, LGALS3, LGALS4, LRRC31, LRRC8C, MAD2L2, MANSC1, MAOA, MAPK8, MARCHF5, MEP1A, MTMR11, MTMR9, MUC13, MXRA7, MYDGF, MYO1A, MYO5A, MYO7B, NEIL2, NIPAL1, NOL4L, NOSTRIN, OAS1, OTULINL, PACC1, PAQR3, PFN2, PGBD1, PHF21A, PHGR1, PIK3C2B, PIWIL4, PLEKHO1, PLOD1, POF1B, POLR3D, PPP1R14D, PPP1R36, PPP4R4, PRKAB1, PRMT9, PRR15, PRR5L, PYCARD, RAB12, RAB20, RAB29, RAC3, RBFOX2, RFLNA, RHOU, RNASE1, RNF11, RPAIN, RTL6, S100P, S1PR2, SDAD1, SEC22C, SGTB, SH3BGRL2, SHANK3, SHOX2, SLC12A2, SLC25A21, SLC26A3, SLC35A3, SLC39A6, SLC3A1, SLC44A1, SLC44A3, SLC44A4, SLC9A5, SNX24, SOX12, SP6, STARD9, TAOK3, TIFA, TLDC2, TM4SF5, TMEM132A, TMEM139, TMEM141, TMEM237, TMEM45B, TMEM63A, TMEM64, TMPRSS2, TMPRSS4, TMT1B, TRIM15, TRIM23, TRIM31, TSPAN8, TTL, TUBA1A, USH1C, VDR, VIL1, VSIG10, WDR41, ZNF281
Column: supplementary_table1_gdsc_comodule_members_bbaf195.xlsx-Comodule13-Gene

Genes (5): ATM, ATR, EGLN1, GSK3B, KIF11
Column: supplementary_table3_gdsc_comodule_drug_targets_bbaf195.xlsx-Comodule6-Target

Genes (96): ACSL1, ADGRE5, AHNAK, ANKUB1, ANXA1, AOAH, ARHGAP26, ARIH1, ASAH1, ATG7, ATP11B, ATP1A1, ATP2B1, C9orf72, CCNL1, CD55, CD69, CD83, CREB1, CYRIA, DENND1A, DNAJA1, DOCK2, DOCK8, DPYD, DUSP1, ELF1, ERCC1, ETV6, FOS, FOSB, GAB2, H3-3B, IER2, IPMK, IRF1, JMJD1C, JUN, JUNB, KLF2, KLF4, KLF6, LRRFIP1, LYN, LYST, MCL1, MT-ATP6, MT-ATP8, MT-CO1, MT-CO2, MT-CO3, MT-CYB, MT-ND1, MT-ND2, MT-ND3, MT-ND4, MT-ND5, NAMPT, NFKBIA, NFKBIZ, NR4A1, NR4A2, PLAUR, PLXDC2, PTPRC, PTPRE, QKI, RAB11A, RAB11FIP1, RABGEF1, RASGEF1B, RBM39, RGS2, RIPK2, RNF149, RRP12, S100A9, SAMSN1, SARAF, SAT1, SIK3, SIPA1L1, SLC11A1, SRGN, SRSF7, STK17B, TAGAP, TLE4, TOM1, TRA2A, TRA2B, TSC22D3, TUBA1A, YPEL5, YWHAZ, ZFP36
Column: supplementary_table4_pbmc_comodule_members_bbaf195.xlsx-Comodule1-Gene

Genes (100): CCNI, COX4I1, COX7C, EEF1A1, EEF1B2, EEF1D, EEF1G, EEF2, FAU, H3-3A, LTB, NACA, NAP1L1, NPM1, PFDN5, PLCG2, PTMA, RACK1, RPL10, RPL10A, RPL11, RPL12, RPL13, RPL13A, RPL14, RPL15, RPL17, RPL18, RPL18A, RPL19, RPL21, RPL22, RPL23, RPL23A, RPL24, RPL26, RPL27, RPL27A, RPL28, RPL29, RPL3, RPL30, RPL31, RPL32, RPL34, RPL35, RPL35A, RPL36, RPL36A, RPL37, RPL37A, RPL38, RPL39, RPL4, RPL41, RPL5, RPL6, RPL7, RPL7A, RPL8, RPL9, RPLP0, RPLP1, RPLP2, RPS10, RPS11, RPS12, RPS13, RPS14, RPS15, RPS15A, RPS16, RPS17, RPS18, RPS19, RPS2, RPS20, RPS21, RPS23, RPS24, RPS25, RPS26, RPS27, RPS27A, RPS28, RPS29, RPS3, RPS3A, RPS4X, RPS5, RPS6, RPS7, RPS8, RPS9, RPSA, SLC25A6, TOMM7, TPT1, TXNIP, UBA52
Column: supplementary_table4_pbmc_comodule_members_bbaf195.xlsx-Comodule2-Gene

Genes (99): A2M, ACTB, ACTG1, AOAH, ARHGAP26, ARL4C, ARPC2, ATXN1, B2M, CALM1, CAP1, CCL5, CD3D, CD3G, CD52, CD81, CD99, CFL1, CFLAR, CLIC1, CRIP1, CST7, CTSW, CYBA, CYRIB, DIAPH1, DNAJC1, EMP3, FLNA, GNG2, GNLY, GZMA, GZMH, GZMM, HCST, HLA-A, HLA-B, HLA-C, ID2, IFI16, IFITM2, IL2RG, INPP4A, IQGAP1, IQGAP2, ITCH, ITGAL, ITGB2, JAZF1, KLRD1, KLRG1, LCP1, LITAF, LSP1, MACF1, MCTP2, MSN, MYL6, MYO1F, NCOA1, NFATC2, NHERF1, NKG7, PFN1, PPP2R2B, PPP3CC, PRF1, PTP4A2, PTPRC, PTPRJ, PYHIN1, PZP, RABGAP1L, RAC2, RAP1B, RAP1GAP2, RAPGEF1, RNF213, RORA, S100A4, S100A6, SAMD3, SH3BGRL3, SKAP1, SRGN, SSBP3, STK10, STK39, SYNE1, SYNE2, SYTL3, TGFBR3, TLN1, TMSB10, TMSB4X, TOX, TPM3, UTRN, ZEB2
Column: supplementary_table4_pbmc_comodule_members_bbaf195.xlsx-Comodule3-Gene

Genes (98): ARPC2, CCNI, CD48, EEF1A1, EEF1B2, EEF2, EIF3E, FTH1, FTL, LAPTM5, NACA, NAP1L1, PFDN5, PLCG2, PTMA, RACK1, RPL10, RPL10A, RPL11, RPL12, RPL13, RPL13A, RPL14, RPL15, RPL17, RPL18, RPL18A, RPL19, RPL21, RPL22, RPL23, RPL23A, RPL24, RPL26, RPL27, RPL27A, RPL28, RPL29, RPL3, RPL30, RPL31, RPL32, RPL34, RPL35, RPL35A, RPL36, RPL36A, RPL37, RPL37A, RPL38, RPL39, RPL4, RPL41, RPL5, RPL6, RPL7, RPL7A, RPL8, RPL9, RPLP0, RPLP1, RPLP2, RPS10, RPS11, RPS12, RPS13, RPS14, RPS15, RPS15A, RPS16, RPS17, RPS18, RPS19, RPS2, RPS20, RPS21, RPS23, RPS24, RPS25, RPS26, RPS27, RPS27A, RPS28, RPS29, RPS3, RPS3A, RPS4X, RPS6, RPS7, RPS8, RPS9, RPSA, SH3BGRL3, TMSB4X, TPT1, UBA52, UQCRB, YWHAB
Column: supplementary_table4_pbmc_comodule_members_bbaf195.xlsx-Comodule4-Gene

Genes (100): ABRACL, ACTB, ACTG1, AIF1, ANXA5, ARHGDIB, ARPC1B, ARPC2, ARPC3, ARPC5, ATP6V0C, B2M, BID, BLOC1S1, BRI3, C1orf162, CAPNS1, CD68, CDKN1C, CEBPB, CFL1, COTL1, COX6B1, COX8A, COXFA4, CST3, CSTB, CTSS, CYBA, DRAP1, EEF1A1, ENO1, FCER1G, FCGR3A, FGL2, FTH1, FTL, GABARAP, GAPDH, GNAI2, GNAS, GNG5, H3-3A, HLA-B, HLA-DPA1, HLA-DPB1, IFI30, IFITM2, IFITM3, IGSF6, ITM2B, LMO2, LRRC25, LST1, LY6E, MS4A7, MSN, MYL6, NACA, NAP1L1, NPC2, OAZ1, PFDN5, PFN1, PGK1, PPDPF, PRELID1, PRR13, PSAP, PSMA4, PSMA7, PSME1, PTP4A2, PYCARD, RAC1, RPL8, RPS19, S100A11, S100A4, S100A6, SERF2, SERP1, SERPINA1, SH3BGRL3, SLC25A6, SOD1, SPI1, TKT, TMEM176B, TMSB10, TMSB4X, TPM3, TUBA1B, TYROBP, UBC, VAMP5, VASP, YBX1, YWHAB, ZNF706
Column: supplementary_table4_pbmc_comodule_members_bbaf195.xlsx-Comodule5-Gene

Genes (99): ADAP2, ADGRE5, AOAH, APOBEC3A, ARAP1, ARHGAP25, ASAH1, ASAP1, ATP2B1, BACH1, C5AR1, CD86, CHST15, CLEC7A, CPPED1, CYBB, CYRIA, DENND1A, DIAPH2, DMXL2, DOCK5, DOCK8, DPYD, EHBP1L1, EMILIN2, EPB41L3, ETV6, EVI5, FAR1, FCN1, FGD2, FGL2, GBP1, GNS, GPCPD1, GRK3, HCK, IRAK3, ITGA4, JAK2, KYNU, LILRB1, LRRK2, LYN, LYST, MAP3K2, MARCHF1, MARCKS, MCTP1, MED13L, MEF2C, MPEG1, MTSS1, MYO1F, NBPF26, NFKBIZ, NOTCH2, OSCAR, OXR1, PICALM, PLXDC2, POLK, POU2F2, PRKCB, PSAP, PTPRC, QKI, RAB10, RAPGEF1, RIC1, RNF13, RNF149, SAT1, SBF2, SCLT1, SESTD1, SETBP1, SLC8A1, SMAP2, SNX10, SPRED1, SRGAP2, STK17B, STX11, SYK, TBC1D8, TBXAS1, TCF7L2, TET2, TNFRSF1B, TRIM22, TYMP, USP25, USP32, UTRN, VMP1, WSB1, ZEB2, ZSWIM6
Column: supplementary_table4_pbmc_comodule_members_bbaf195.xlsx-Comodule6-Gene

Genes (99): ACTB, ACTG1, AHNAK, ANXA1, ARPC1B, ARPC2, ATXN1, B2M, CALM1, CAST, CD52, CDC14A, CFL1, CHST11, CRIP1, EEF1A1, EMP3, EZR, FLNA, FOS, FTH1, FXYD5, GAPDH, GPRIN3, H3-3A, HINT1, HLA-A, IL32, IQGAP2, ITGB1, JUN, KLF6, LRRFIP1, LTB, MAP3K1, MDFIC, MT-ND5, MYL6, PFN1, PHACTR2, RACK1, RORA, RPL10, RPL12, RPL13, RPL13A, RPL14, RPL15, RPL17, RPL18A, RPL21, RPL23A, RPL26, RPL27, RPL27A, RPL28, RPL30, RPL34, RPL35, RPL36, RPL36A, RPL36AL, RPL4, RPL41, RPL6, RPL7, RPL7A, RPL8, RPLP0, RPLP1, RPLP2, RPS10, RPS11, RPS12, RPS15, RPS15A, RPS17, RPS18, RPS19, RPS2, RPS20, RPS26, RPS27, RPS28, RPS3, RPS4X, RPS6, RPS7, RPSA, S100A11, S100A4, S100A6, SH3BGRL3, SLC25A6, SOS1, SYNE2, TMSB4X, TPT1, VIM
Column: supplementary_table4_pbmc_comodule_members_bbaf195.xlsx-Comodule7-Gene

Genes (99): ADAM19, ADAM28, ADK, AFF3, ARHGAP24, ARID5B, AUTS2, BACH2, BANK1, BCL11A, BIRC3, BLK, BLNK, CAMK1D, CCSER1, CD22, CD37, CD52, CD74, CD79A, CD79B, CD83, CDK14, CHD7, COBLL1, COL19A1, CXCR4, EBF1, EZR, FCER2, FCHSD2, FCMR, FCRL1, GNG7, HLA-DMA, HLA-DMB, HLA-DPA1, HLA-DPB1, HLA-DQA1, HLA-DQB1, HLA-DRA, HLA-DRB1, HLA-DRB5, HVCN1, IKZF3, IL4R, IRF8, ITPR1, KHDRBS2, LARGE1, LMBRD1, LTB, LYN, MARCHF1, MARCHF3, MEF2C, MGAT5, MICAL3, MS4A1, MT-ATP6, MT-CO2, MT-CO3, MT-ND3, MTSS1, OSBPL10, PALM2AKAP2, PAX5, PIP5K1B, PLEKHA2, PLEKHG1, PRDM2, PRKCB, PRKCE, RALGPS2, RCSD1, REL, RPL13A, RPL41, RPS11, RPS18, RPS27A, RPS29, RUBCNL, SEL1L3, SETBP1, SIPA1L3, SNX2, SNX29, SP140, ST6GAL1, STEAP1B, STX7, SWAP70, TCL1A, TPD52, TRIO, USP6NL, WDFY4, ZCCHC7
Column: supplementary_table4_pbmc_comodule_members_bbaf195.xlsx-Comodule8-Gene

Genes (100): ADK, AFF3, AKAP13, ARHGEF18, ARID5B, ARL15, ATF7IP, ATM, ATP2B1, BACH2, BANK1, BPTF, BTLA, CAMK1D, CAMK2D, CCM2, CD55, CD83, CDK14, CHD7, CLEC2D, COG5, COL19A1, DDX17, DMXL1, EBF1, ELOVL5, FCRL1, FOXP1, GNG7, GRB2, GRK3, HERC1, IL4R, IQGAP1, IRF8, ITGA4, ITPR1, JAZF1, KHDRBS2, LARGE1, LPP, LUC7L3, LYST, MAP4K4, MARCHF1, MARCHF3, MBNL1, MEF2C, MICAL3, MT-ATP6, MT-CO1, MT-CO2, MT-CO3, MT-ND1, MT-ND2, MT-ND3, MT-ND4, MTSS1, MYCBP2, PACS1, PAX5, PDE4D, PLEKHA2, POU2F2, PPP3CC, PRDM2, PRKCB, PRKCE, PRRC2C, PTK2B, RALGPS2, REL, RERE, ROCK1, SETX, SIK3, SIPA1L1, SIPA1L3, SP140, SPIDR, STIM2, STX7, TBC1D22A, TLK1, TMEM131, TPD52, TRA2A, TRAK1, TRIO, UBE2E2, UPF2, USP6NL, UVRAG, VAV3, VPS13C, WWOX, ZCCHC7, ZEB2, ZNF638
Column: supplementary_table4_pbmc_comodule_members_bbaf195.xlsx-Comodule9-Gene

Genes (100): ACTG1, ARHGDIB, B2M, CD52, CD74, CD79A, CFL1, EEF1A1, EEF1B2, EEF1D, EEF1G, EEF2, ERP29, FAU, H3-3A, HLA-A, HLA-B, HLA-DRA, LTB, NACA, OAZ1, PFN1, PTMA, RPL10, RPL10A, RPL11, RPL12, RPL13, RPL13A, RPL14, RPL15, RPL17, RPL18, RPL18A, RPL19, RPL21, RPL22, RPL23, RPL23A, RPL26, RPL27, RPL27A, RPL29, RPL3, RPL30, RPL31, RPL32, RPL34, RPL35, RPL35A, RPL36, RPL36A, RPL37, RPL37A, RPL4, RPL41, RPL5, RPL6, RPL7, RPL7A, RPL8, RPL9, RPLP0, RPLP1, RPLP2, RPS10, RPS11, RPS12, RPS14, RPS15, RPS15A, RPS16, RPS17, RPS18, RPS19, RPS2, RPS20, RPS21, RPS23, RPS24, RPS25, RPS26, RPS27, RPS27A, RPS28, RPS29, RPS3, RPS3A, RPS4X, RPS5, RPS6, RPS7, RPS8, RPS9, RPSA, TMSB10, TMSB4X, TPT1, UBB, UCP2
Column: supplementary_table4_pbmc_comodule_members_bbaf195.xlsx-Comodule10-Gene

Genes (98): AGO4, ANKRD12, ANKS1A, BACH1, BBX, CAMKK2, CCNY, CHCHD3, CPPED1, CYBB, CYRIB, DDX60L, DICER1, EEF1A1, ERBIN, FBXL20, FBXL5, FGD2, FNDC3A, FOXJ3, FTH1, FTL, GDI2, GLG1, GPR155, GRK3, HIPK3, IFIT3, IFNGR2, ITGA4, KMT2C, KYNU, LCP2, LMO2, LYN, LYST, MOB1A, MTSS1, MYCBP2, MYO1F, N4BP2L2, NACA, NAP1L1, NCOA1, NIPBL, NOTCH2, PAN3, PBX3, PHF3, PHIP, PHTF2, PIK3R1, PLCG2, PLCL2, PLXNC1, PRMT2, PTP4A2, RAB10, RICTOR, RNF130, RPL14, RPL26, RPL28, RPL6, RPS20, RPS24, S100Z, SAMD4A, SETBP1, SIDT2, SMAP2, SMG1, SNAPC3, SNRK, SNX10, SNX18, SP100, SSBP2, STIM1, STX7, SWAP70, TBL1XR1, TCF12, TCF7L2, TM9SF4, TNFSF10, TRIM44, UBE3C, UBR5, UPF2, USP25, UTRN, VPS13B, XAF1, YPEL2, ZEB2, ZNF148, ZNF407
Column: supplementary_table4_pbmc_comodule_members_bbaf195.xlsx-Comodule11-Gene

Genes (98): ADAM28, AFF3, AFTPH, AIM2, ALOX5, ANKRD44, ARHGAP15, ARHGAP24, ATF7IP, AUTS2, BACH2, BANK1, BCL2, BIRC3, BTG1, CCND3, CCSER1, CD44, CD69, CD83, CDKAL1, CHD7, COBLL1, CUL3, CXCR4, DDX24, EEF1A1, EPB41, ETV6, FCRL1, FOXO1, GNG7, GPBP1, HIF1A, HVCN1, ITPR1, JAK1, KHDRBS2, KLF12, LTB, LYN, MAML2, MGAT5, MICAL3, MPHOSPH8, MYH9, NCF1, OSBPL10, P2RY8, PACS1, PALM2AKAP2, PAX5, PDE4B, PDE7A, PLCL2, PLEKHA2, PRKCB, PRKCE, RFX7, RPL10, RPL13, RPL13A, RPL14, RPL18, RPL3, RPL30, RPL32, RPL34, RPL38, RPL5, RPLP0, RPLP2, RPS12, RPS2, RPS21, RPS26, RPS27A, RPS3A, RPS5, RPSA, S100A9, SELL, SETD2, SIK3, SMAP2, SNX29, ST6GAL1, TNRC6B, TPT1, TRA2A, TRIM22, TXNIP, WWOX, ZCCHC7, ZEB1, ZFP36L1, ZFP36L2, ZHX2
Column: supplementary_table4_pbmc_comodule_members_bbaf195.xlsx-Comodule12-Gene

Paper: PMC12031727
